Paper: PMC9283889 (part 2 of 3)
Source: Rummagene, which extracts columns of genes from supplementary tables. Genes are given as human symbols even where the study used another organism, and not in the table's order.

Column: mmc2.xlsx-Macrophage-gene
Genes (675): ABCA1 ABHD5 ABTB1 ACAP2 ACP5 ACSL1 ACSL4 ACTB ACTR2 ADA2 ADAM8 ADAP2 ADGRE2 ADM ADORA3 ADPGK AGO4 AGTPBP1 AIF1 AKR1B1 ALCAM ALDH2 ALDOA ALOX5 ALOX5AP ANP32A ANPEP AOAH AP1S2 AP2S1 APBB1IP APLP2 APOBEC3A APOBR APOC1 APOE AQP9 ARAP1 ARHGAP18 ARHGAP26 ARHGAP30 ARHGAP4 ARHGAP45 ARHGAP9 ARHGDIB ARHGEF40 ARID3A ARPC1B ARPC2 ARPC3 ARPC4 ARPC5 ARRB2 ASAH1 ASGR1 ATF5 ATG16L2 ATP2B1 ATP5F1E ATP6AP1 ATP6V0B ATP6V0D1 ATP6V1A ATP6V1B2 ATP6V1F B2M BACH1 BASP1 BCAT1 BCL2A1 BCL6 BID BIN2 BMP2K BNIP3L BOD1L1 BRI3 BST1 BTK C19orf38 C1QA C1QB C1QC C1orf162 C3AR1 C5AR1 C9orf72 CALHM6 CAP1 CAPG CAPZA1 CARD16 CASP1 CCDC88A CCL18 CCL2 CCL3 CCR1 CD14 CD163 CD300A CD300E CD300LF CD302 CD33 CD36 CD37 CD4 CD44 CD53 CD55 CD68 CD74 CD83 CD84 CD86 CD93 CDA CDC42SE1 CDKN2D CEBPA CEBPB CEBPD CELF2 CEP170 CERT1 CFD CFLAR CFP CHST11 CHST15 CKLF CLEC10A CLEC12A CLEC4A CLEC4E CLEC5A CLEC7A CMTM2 CMTM6 CNPY3 CORO1A CORO1C COTL1 COXFA4L3 CPPED1 CPVL CR1 CREB5 CREG1 CSF1R CSF2RA CSF2RB CSF3R CSGALNACT2 CST3 CSTA CSTB CTSA CTSB CTSC CTSD CTSH CTSL CTSS CTSZ CXCL16 CXCL2 CXCL3 CXCL8 CXCR1 CXCR2 CYB5R4 CYBA CYBB CYBC1 CYP27A1 CYRIA CYRIB CYTH4 DAB2 DAZAP2 DDX60L DENND3 DENND5A DGAT2 DMXL2 DOCK2 DOCK4 DOCK5 DOCK8 DOK3 DPEP2 DPYD DSE DUSP1 DUSP6 DYSF EFHD2 EGR1 EMILIN2 EMP3 ENTPD1 EPB41L3 EREG ETS2 EVI2A EVI2B F13A1 FABP5 FBP1 FBXL5 FCER1G FCGR1A FCGR2A FCGR2B FCGR3A FCGR3B FCGRT FCN1 FERMT3 FES FFAR2 FGL2 FGR FKBP15 FKBP5 FLOT2 FMNL1 FOLR2 FOS FOSB FPR1 FPR2 FPR3 FRAT2 FTH1 FTL FYB1 G0S2 GAA GAPT GAS7 GBP5 GCA GCHFR GK GLIPR1 GLIPR2 GLRX GLUL GM2A GMFG GNA13 GNA15 GNAI2 GNAQ GNS GPCPD1 GPNMB GPR183 GPR34 GPSM3 GPX1 GRB2 GRINA GRK2 GRN GSTO1 H3-3A H3-3B HAVCR2 HBEGF HCAR2 HCAR3 HCK HCLS1 HCST HEXA HIF1A HK2 HK3 HLA-B HLA-C HLA-DMA HLA-DMB HLA-DOA HLA-DPA1 HLA-DPB1 HLA-DQA1 HLA-DQA2 HLA-DQB1 HLA-DRA HLA-DRB1 HLA-DRB5 HLA-E HMOX1 HRH2 HYCC2 ICAM1 ICAM3 IER2 IER3 IER5 IFI30 IFIT2 IFIT3 IFNGR1 IFNGR2 IGF2R IGSF6 IL10RA IL10RB IL13RA1 IL17RA IL1B IL1R2 IL1RAP IL1RN IL4I1 IL6R IMPDH1 IQGAP1 IRAK3 IRF1 IRF8 IRS2 ITGAM ITGAX ITGB2 ITM2B IVNS1ABP JAML JPT1 JUNB KCNAB2 KCNE1 KCNJ2 KCTD12 KDM6B KIAA0930 KYNU LACTB LAIR1 LAMP2 LAPTM5 LAT2 LBR LCP1 LCP2 LGALS1 LGALS2 LGALS9 LGMN LHFPL2 LILRA2 LILRA5 LILRB1 LILRB2 LILRB3 LILRB4 LIMS1 LIPA LITAF LMNB1 LPCAT2 LRG1 LRP1 LRRC25 LRRFIP1 LRRK2 LSP1 LST1 LTA4H LY86 LY96 LYN LYST LYZ M6PR MACROH2A1 MAFB MAP3K2 MAP3K3 MAP3K8 MAPK14 MARCKS MARCO MBOAT7 MBP MCEMP1 MCL1 MCOLN1 MEGF9 METRNL MFSD1 MGAT1 MME MMP25 MMP9 MNDA MOB1A MOB3A MPEG1 MPP1 MRC1 MS4A4A MS4A6A MS4A7 MSN MSR1 MSRB1 MT-ND1 MX2 MXD1 MYD88 MYO1F MYO1G MYO9B NABP1 NADK NAGK NAIP NAMPT NCF1 NCF2 NCF4 NCKAP1L NCOA4 NFAM1 NFE2 NFIL3 NFKBIA NFKBID NFKBIZ NIBAN1 NIN NINJ1 NLRP3 NPC2 NPL NRBF2 NUMB NUP214 NUPR1 OAZ1 OGFRL1 OLR1 OSBPL8 OSCAR OSM OTOA P2RY13 PADI2 PAK1 PAK2 PARVG PDE4B PDXK PELI1 PGD PGK1 PHACTR1 PHC2 PICALM PIK3AP1 PIK3CD PIK3R5 PILRA PLA2G7 PLAUR PLBD1 PLCB2 PLD3 PLD4 PLEK PLEKHB2 PLEKHO1 PLEKHO2 PLIN2 PLTP PLXDC2 PLXNC1 POU2F2 PPIF PPP1R18 PPT1 PRAM1 PREX1 PRKCB PRKCD PRKDC PROK2 PSAP PSTPIP2 PTAFR PTEN PTGS2 PTK2B PTPN6 PTPRC PTPRE PYCARD PYGL QKI QPCT R3HDM4 RAB20 RAB31 RAB32 RAC2 RASSF2 RASSF3 RASSF4 RBM47 RBPJ RENBP RESF1 RETN RFLNB RGS1 RGS10 RGS18 RGS19 RGS2 RHOG RHOQ RILPL2 RIN3 RIPOR2 RNASE1 RNASE6 RNASET2 RNF13 RNF130 RNF144B RNF149 RNF24 RPS6KA1 RSRP1 RTN3 RXRA S100A11 S100A12 S100A4 S100A8 S100A9 S100B S1PR4 SAMHD1 SAMSN1 SAP30 SAT1 SCIMP SCPEP1 SDCBP SDS SEC14L1 SECTM1 SELL SELPLG SEMA4A SEMA4D SERPINA1 SERPINB1 SGK1 SH2B3 SH3BGRL3 SH3BP2 SHKBP1 SIGLEC10 SIRPA SIRPB1 SKAP2 SLA SLAMF8 SLC11A1 SLC15A3 SLC16A10 SLC16A3 SLC1A3 SLC25A37 SLC2A3 SLC31A2 SLC43A2 SLC6A6 SLC7A7 SLC8A1 SLCO2B1 SMAP2 SMCHD1 SNX10 SOAT1 SOD2 SORL1 SP110 SPI1 SPP1 SQOR SRGN SSH2 ST8SIA4 STAB1 STK10 STK17B STX11 STX3 STXBP2 SUSD6 SYK TALDO1 TASL TBXAS1 TCIRG1 TET2 TFEC TFRC TGFBI THBD THEMIS2 TIMP2 TKT TLE3 TLN1 TLR1 TLR2 TLR4 TLR8 TM6SF1 TMEM154 TMSB4X TNFAIP2 TNFAIP3 TNFRSF1B TNFSF13B TPM3 TPP1 TREM1 TREM2 TRIM25 TSPO TUT7 TXNIP TYMP TYROBP UBE2D1 UBE2R2 UBXN2B UCP2 UPP1 USP10 USP15 VAMP8 VASP VCAN VIM VMO1 VNN2 VSIG4 VSIR WARS1 WAS WASHC4 WIPF1 XPO6 YPEL3 ZDHHC18 ZEB2 ZFAND5 ZFP36 ZFP36L1 ZFYVE16 ZNF106 ZNF385A ZYX

Column: mmc2.xlsx-Stellate_cell-gene
Genes (690): A1BG A2M A4GALT ABCC9 ABI2 ACADVL ACTA2 ACTG2 ACTN1 ADAMTS1 ADAMTS4 ADAMTS9 ADAP2 ADCY3 ADGRA2 ADGRF5 ADH1B ADH5 ADI1 ADIRF ADISSP AEBP1 AGT AIG1 AK1 AKAP12 ANGPT1 ANGPT2 ANGPTL1 ANGPTL2 ANGPTL4 ANO1 ANTXR1 ANXA6 AOC3 AOPEP AP2M1 APOLD1 ARHGAP1 ARHGAP10 ARHGAP15 ARHGAP29 ARHGAP6 ARHGEF17 ARHGEF25 ARHGEF7 ARID5B ARL2 ARL3 ARPC1A ASPN ATP1A2 ATP1B2 ATP2B4 ATP5F1A ATP5F1B ATP5F1C ATP5F1D ATP5MC1 ATP5MC2 ATP5MC3 ATP5ME ATP5MF ATP5MG ATP5MJ ATP5MK ATP5PB ATP5PD ATP5PF ATP5PO AXL B3GNT2 BCAM BCAP29 BCAS3 BEX3 BGN BRK1 BSG BST2 C11orf58 C11orf96 C12orf57 C1QTNF1 C1QTNF2 C1R C1S C1orf21 C1orf54 C5orf24 C7 CACNA1H CALD1 CALHM2 CALM2 CALU CAMK1 CAMK2N1 CAMTA1 CAP2 CASQ2 CAV1 CAV2 CAVIN1 CAVIN3 CBFA2T3 CBX6 CCDC102B CCDC107 CCDC3 CCDC80 CCL19 CCL2 CCL21 CCN1 CCN2 CD151 CD248 CD36 CD59 CD9 CDC42EP4 CDH6 CDKN1A CDKN2C CEBPD CFH CFL2 CHCHD10 CHN1 CHRD CHST2 CHSY1 CHURC1 CIAO2B CLEC11A CLIC4 CLMN CNN1 CNN3 COL14A1 COL18A1 COL1A1 COL1A2 COL3A1 COL4A1 COL4A2 COL5A1 COL5A2 COL5A3 COL6A1 COL6A2 COL6A3 COLEC11 COPS6 COPS9 COX14 COX4I2 COX7A1 COX7A2 COXFA4L2 CPE CPM CRIP1 CRIP2 CRISPLD2 CRTAP CRTC3 CRYAB CSNK1E CSPG4 CSRP1 CSRP2 CYB5R3 CYBRD1 CYC1 CYCS CYGB CYTH3 CZIB DAAM2 DCN DCTN2 DCTN6 DDR2 DEGS1 DEPP1 DES DKK3 DLC1 DMD DMPK DNAJB4 DSTN DTX3 DUSP14 DUT DYNC1I2 DYNLT1 EBF1 EBF2 ECE1 ECM1 ECM2 ECRG4 EDIL3 EDNRA EDNRB EFEMP2 EFHD1 EGFL6 EGFLAM EHD2 EID1 ELN ELOB ELOC EMILIN1 EMP2 ENAH ENPEP EPAS1 EPB41L2 EPHX1 EPN2 EPS8 ERH ESAM ESD F10 FABP4 FADS3 FAM13C FAM162B FAM20C FBLIM1 FBXO32 FERMT2 FEZ1 FHL1 FHL3 FHL5 FILIP1 FILIP1L FKBP10 FKBP5 FKBP7 FLNA FMOD FN1 FOXF1 FOXS1 FRMD3 FRZB FSTL1 FXYD1 FXYD6 GADD45B GADD45GIP1 GAMT GAS6 GEM GGT5 GJA4 GJC1 GNG11 GOLIM4 GPAT2 GPBAR1 GPR20 GPR4 GPRC5C GPX3 GRK5 GSN GSTM3 GUCY1A1 GUCY1A2 GUCY1B1 H1-0 H2AJ H2AZ1 H3-3A H3-3B HAND2 HCFC1R1 HDDC2 HES4 HEY2 HEYL HIGD1B HIKESHI HIP1 HMOX2 HOPX HOXB2 HRC HSPA2 HSPB1 HSPB2 HSPB6 HSPB7 ID3 ID4 IFITM1 IFITM3 IGFBP2 IGFBP4 IGFBP5 IGFBP6 IGFBP7 ILK IMMP2L INAFM1 INPP4B IRAG1 ISCU ISYNA1 ITGA1 ITGA7 ITGA8 ITGB1 ITGB1BP1 JADE1 JAG1 JUNB KANK2 KCNA5 KCNE4 KCNJ8 KCNK17 KCNMB1 KCNS3 KIAA0040 KLF9 KLHDC8B KLHL23 LAMA4 LAMB1 LAMB2 LAMC1 LAPTM4A LBH LDB3 LDHB LEPROT LGALS1 LGALS3BP LGALSL LGI4 LHFPL6 LINGO1 LMNA LMOD1 LPP LRRC10B LRRC32 LTBP1 LTBP4 LURAP1L LZTS1 MAGED2 MAGEH1 MAP1A MAP1B MAP1LC3A MAP3K20 MAP3K7CL MAP4 MAP7D3 MAPRE2 MCAM MEF2C MEF2D MFAP4 MFGE8 MGP MGST3 MICOS10 MICOS13 MOCS1 MPG MPRIP MRFAP1 MRGPRF MRPL32 MSRB3 MT1A MT1E MT1M MT1X MT2A MTHFD2 MUSTN1 MXRA8 MYC MYH11 MYH9 MYL9 MYLK MYO1B NARS1 NBEAL1 NDN NDRG2 NDUFA11 NDUFA5 NDUFB1 NDUFB10 NDUFB6 NDUFB7 NENF NES NET1 NEURL1B NEXN NFASC NFATC4 NFIA NFIB NFU1 NGF NIBAN1 NID1 NMD3 NME4 NNMT NOL3 NOP53 NOTCH3 NR2F2 NR4A1 NRARP NREP NRGN NRIP2 NRP1 NT5C3B NT5DC2 NTRK2 NUDT4 NUPR1 OAT OAZ2 OLFML1 OLFML2A OLFML2B OR51E1 OSBPL1A PABIR1 PACSIN2 PALLD PARK7 PARM1 PARVA PCNP PCOLCE PDE1A PDE3A PDE5A PDGFA PDGFRB PDHB PDK4 PDLIM1 PDLIM2 PDLIM3 PDLIM7 PEAK1 PEAR1 PGF PHLDA1 PHLDA2 PHLDB1 PHPT1 PI15 PIN1 PKIG PLAC9 PLCE1 PLEKHA4 PLN PLPP3 PLS3 PLXDC1 PLXND1 PMP22 POLR2F POSTN PPP1CB PPP1R12A PPP1R12B PPP1R14A PRDX2 PRELP PRKG1 PROCR PROS1 PRR16 PRRX1 PRSS23 PRXL2A PSMB5 PSMB6 PSMC3 PSMC5 PTEN PTGER1 PTGER3 PTGIR PTK2 PTMS PTN PTP4A3 PTPRG PXDN PYURF RAB13 RAB34 RABAC1 RAD23A RAP2A RARRES2 RASD1 RASGRP2 RASL11A RASL12 RBFOX2 RBIS RBMS1 RBMS3 RBPMS RBPMS2 RCAN2 REM1 RERG RERGL RGS16 RGS5 RHOB RHOC RHOQ RNASEH2C RND3 RNF152 RNF180 ROCK1 ROCK2 RRAGA RRAS RSU1 RTL8A RTL8C RTRAF RWDD1 SARS1 SASH1 SBDS SCN4B SCPEP1 SDC2 SDHD SELENBP1 SELENOF SELENOK SELENOM SELENOP SELENOS SELENOW SEM1 SEMA5A SEPTIN11 SEPTIN2 SEPTIN4 SEPTIN7 SEPTIN8 SERPINF1 SERPING1 SERPINH1 SERPINI1 SF3B6 SGCA SGCB SGCE SGIP1 SH3BGRL SH3PXD2A SKP1 SLC25A4 SLC25A6 SLC38A11 SLC7A2 SLCO3A1 SLIRP SLIT3 SMARCD3 SMIM10 SMIM26 SMOC2 SMTN SNAI2 SNCG SNX3 SOCS2 SOCS3 SOD3 SORBS1 SORBS3 SORT1 SPARC SPARCL1 SPECC1 SPEG SPRY2 SPTSSA SRPX SSBP2 ST6GALNAC6 STEAP4 STOM SULF1 SUSD2 SYDE1 SYNM SYNPO2 TACC1 TAGLN TBC1D1 TBX2 TBX3 TCEAL1 TCEAL3 TCEAL4 TCEAL8 TCEAL9 TCF21 TCF4 TDO2 TEAD2 TFPI TGFB1I1 TGFB3 TGFBI THBS1 THBS4 THY1 TIMP1 TIMP3 TINAGL1 TLE1 TLN1 TMEM14C TMEM204 TMEM38B TMEM47 TNFRSF1A TNFRSF21 TNS1 TNS2 TPM1 TPM2 TPM4 TPPP3 TRIR TRPC6 TSC22D1 TTLL7 TUBA1A TUBB6 TUSC1 TWSG1 UACA UBA2 UBE2E2 UTRN VAMP2 VASN VCL VIM VSTM4 WFDC1 YBX3 YWHAQ ZBTB16 ZEB2 ZFHX3 ZFYVE21 ZNF428 ZNF580 ZNF703

Column: mmc2.xlsx-T_cell-gene
Genes (387): AAK1 ABHD17A ABRACL ACAP1 AKNA ANKRD12 APBB1IP APOBEC3G ARAP2 AREG ARHGAP15 ARHGDIB ARHGEF1 ARL4C ARL6IP5 ATM ATP5F1E ATP5MG ATP6V0C B2M BATF BCL11B BCL2 BIN2 BTG1 BTN3A2 CACYBP CALM1 CAMK4 CASP8 CCDC88C CCL4 CCL5 CCND2 CCR7 CD2 CD247 CD27 CD28 CD37 CD3D CD3E CD3G CD40LG CD48 CD5 CD52 CD53 CD6 CD69 CD7 CD8A CD8B CD96 CDC42SE2 CDKN1B CELF2 CLEC2B CLEC2D CMC1 CNOT6L CORO1A CREM CRIP1 CST7 CTLA4 CTSW CXCR3 CXCR4 CXCR6 CYLD CYTIP DDX24 DDX5 DENND2D DNAJA1 DNAJB1 DOK2 DUSP2 EEF1A1 EEF1B2 EEF1D EEF1G EIF1 ELF1 EMB EPB41 ERN1 ETS1 EVL FAM107B FAU FGFBP2 FKBP11 FNBP1 FYB1 FYN GATA3 GBP5 GIMAP1 GIMAP4 GIMAP5 GIMAP7 GMFG GNG2 GNLY GPR171 GPR183 GPR65 GPSM3 GRAP2 GZMA GZMB GZMH GZMK GZMM H1-10 H1-3 H2AX H2AZ1 H2AZ2 H3-3B H4C3 HCST HERPUD1 HLA-A HLA-B HLA-C HLA-E HLA-F HOPX HSP90AA1 HSPA1A HSPA1B HSPA6 HSPA8 ICAM3 ICOS ID2 IFNG IKZF1 IKZF3 IL10RA IL2RB IL2RG IL32 IL7R INTS6 IPCEF1 ISG20 ITGA4 ITGAL ITGB7 ITK ITM2A JCHAIN JUND KIF2A KLF13 KLF2 KLRB1 KLRC1 KLRD1 KLRG1 LAG3 LAT LAX1 LCK LCP1 LDHB LEPROTL1 LIMD2 LTB LTC4S LYAR MAL MATK METRNL MT-ATP6 MT-CO1 MT-CO2 MT-CO3 MT-CYB MT-ND1 MT-ND2 MT-ND3 MT-ND4 MT-ND4L MT-ND5 MYBL1 MZB1 NACA NAP1L4 NCOR2 NKG7 NOP53 NR3C1 NR4A2 ORAI1 OXNAD1 P2RY10 PARP8 PAXX PBXIP1 PDCD4 PDE3B PDE4B PDE4D PIK3IP1 PIK3R1 PIM2 PIP4K2A PLAAT4 PPP1R2 PPP2R5C PRDM1 PRF1 PRKCH PTGER2 PTGER4 PTMA PTPN22 PTPN4 PTPN7 PTPRC PTPRCAP PYHIN1 RAC2 RACK1 RASAL3 RASGRP1 RASSF5 RCAN3 RESF1 RGS1 RGS10 RHOF RHOH RNASEK RNF125 RNF19A RORA RPL10 RPL10A RPL11 RPL12 RPL13 RPL13A RPL14 RPL15 RPL17 RPL18 RPL18A RPL19 RPL21 RPL22 RPL23A RPL24 RPL26 RPL27 RPL27A RPL28 RPL29 RPL3 RPL30 RPL32 RPL34 RPL35 RPL35A RPL36 RPL36A RPL36AL RPL37 RPL37A RPL38 RPL39 RPL41 RPL5 RPL6 RPL7A RPL9 RPLP1 RPLP2 RPS10 RPS12 RPS13 RPS14 RPS15 RPS15A RPS16 RPS17 RPS18 RPS19 RPS2 RPS21 RPS23 RPS24 RPS25 RPS26 RPS27 RPS27A RPS28 RPS29 RPS3 RPS3A RPS4X RPS4Y1 RPS5 RPS6 RPS7 RPS8 RPS9 RPSA RSRP1 RUNX3 S100A4 S1PR4 SAMD3 SAMSN1 SARAF SCML4 SELENOK SH2D1A SH2D2A SH3BGRL3 SIT1 SKAP1 SLA SLA2 SLAMF1 SLC38A1 SLFN12L SLFN5 SOCS1 SPN SPOCK2 SRGN SRSF7 SSR4 STAT4 STK17A STK17B STK4 SYTL3 TAGAP TBC1D10C TCF7 TENT5C TESPA1 TGFB1 THEMIS TIGIT TLE5 TMC8 TMIGD2 TMSB4X TNF TNFAIP3 TNFAIP8 TNFRSF18 TNFRSF25 TNFRSF4 TOMM7 TPSAB1 TPT1 TRAF3IP3 TRAT1 TRIR TSC22D3 TSPYL2 TTC39C TUBA4A TXK TXNIP UBA52 UBC UBE2S UCP2 VIM WIPF1 XBP1 XCL1 XCL2 ZAP70 ZC3HAV1 ZFP36L2 ZNF331

Column: mmc6.xlsx-Downstream_of_Classical_TF-Downstream_genes
Caption: 2017 showed that the subtype-specific transcriptional activities (Figures 4J and 4K, S10A, S10B and **Table S5**)  Table S5. Regulatory network analysis of tumor subtypes, related to Figure 4
Genes (1018): A1CF AADAC AASS ABAT ABCA5 ABCC5 ABHD15 ABHD2 ABHD6 ACAA2 ACACA ACAT2 ACE ACE2 ACO1 ACOT7 ACSL5 ACSS2 ACTN4 ACY1 ACY3 ADA ADAM28 ADAMTSL5 ADAP1 ADCK5 ADD3 ADGRF1 ADIPOR2 AGK AGR2 AGR3 AHCYL2 AK4 AKAP1 AKAP19 AKR1B10 AKR7A3 ALDH18A1 ALDH1A1 ALDH1A2 ALDH1B1 ALDH3A1 ALDOB ALDOC ALPK3 ALS2 AMFR AMOT ANG ANK3 ANKH ANKRD22 ANKRD9 ANKS4B ANKS6 ANO7 ANO9 ANPEP ANXA10 ANXA13 AP4E1 APCS APOA1 APOBEC1 APOOL ARHGAP12 ARHGAP26 ARHGAP27 ARHGAP6 ARHGEF16 ARHGEF26 ARHGEF38 ARHGEF5 ARHGEF7 ARID3A ARL14 ARL15 ARRB1 ARRB2 ARRDC4 ASS1 ATG2A ATG2B ATP10B ATP2A3 ATP6V0A1 ATP7A ATP7B ATP8A1 ATP8B1 ATXN7L1 B3GALT5 B3GNT7 B4GALNT3 BAAT BACE2 BAIAP2L1 BAIAP2L2 BCAS1 BCL11B BCL2L14 BCL2L15 BCO2 BCOR BDH1 BLNK BMF BMP2 BNIP5 BPNT1 BRAF BTBD3 BTBD9 BTD BTNL8 BTNL9 C11orf86 C12orf56 C1QTNF1 C1QTNF3 C1orf115 C1orf159 C1orf21 C1orf210 C2 C2CD2L C4BPB C4orf36 C6orf141 C9orf152 CA13 CA2 CA9 CABLES1 CADPS2 CALML4 CAMK2D CAMK2G CANT1 CAPN5 CAPN8 CAPN9 CARD10 CARMIL1 CASR CASZ1 CC2D1A CCDC120 CCDC149 CCDC198 CCDC25 CCDC68 CCL15 CCL28 CCND2 CCRL2 CDC14A CDC14B CDC42EP1 CDC42EP5 CDCA7 CDH17 CDH6 CDHR2 CDHR5 CDIN1 CDK3 CDKN1B CDKN2AIP CDS1 CDX2 CDYL2 CEACAM5 CEACAM6 CEACAM7 CEMIP2 CENPM CENPV CES2 CFAP221 CFAP44 CGN CHN2 CHPT1 CHRDL2 CIB2 CIDEB CILK1 CKMT1A CKMT1B CLCN5 CLDN15 CLDN18 CLDN2 CLIC2 CLIC5 CLIP2 CLRN3 CMBL CNGA1 CNNM3 CNNM4 COBL COL4A2 CORO2A COXFA4L2 CPD CPT1A CRADD CRB3 CREB3L1 CRISP3 CRLF3 CRP CRTC1 CSTPP1 CTSE CXCL17 CYP27A1 CYP2C9 CYP2S1 CYP3A5 CYP4F11 CYP4F12 CYP4F3 CYP51A1 DACH1 DAG1 DAPK2 DBNDD1 DDAH1 DDC DDX60 DEGS2 DENND1A DENND4A DENND5B DGAT2 DHCR7 DHRS11 DHRS9 DLG3 DMBT1 DMXL2 DNAH5 DNAJC22 DNM1 DNMBP DOCK5 DOCK8 DOK1 DOK4 DOLPP1 DPP4 DPYSL2 DUSP16 EDARADD EDN2 EDN3 EEIG2 EFNA1 EFNA2 EFNA3 EFNB1 EGLN3 EGR3 EHHADH EIF2AK3 EIF4E3 ELOVL7 EMP2 EPB41 EPB41L2 EPB41L4B EPDR1 EPHA1 EPHB3 EPHX2 EPPK1 EPS8L3 ERBB2 ERLIN1 ERLIN2 ERN2 ESPN ESRP2 ETV1 EVL EVPL EXOC2 EXOC6 EXOC6B F5 FA2H FABP1 FADS2 FAM135A FAM177B FAM3D FAM53B FAR2 FASN FBLIM1 FCHO1 FCSK FDFT1 FGA FGD5 FGF19 FHDC1 FHIT FHL2 FHOD1 FLCN FMO5 FMOD FNIP2 FOSL2 FOXA1 FOXA2 FOXA3 FOXP1 FOXP4 FRAT1 FRAT2 FREM2 FRK FRY FUT2 FUT4 FUT8 FYCO1 FZD5 FZD7 FZD8 GAB2 GABRB3 GADD45G GAL3ST1 GALC GALE GALM GALNT5 GALNT6 GARIN5A GAS2L3 GATA4 GATA6 GBA2 GBP1 GC GCH1 GCKR GCNT1 GCNT2 GCNT3 GDA GDAP1 GDF15 GDPD3 GDPD5 GIPC2 GJB1 GK GLCE GLYCTK GMDS GMIP GNA11 GNG12 GNS GOLGA8A GOLIM4 GOLM1 GPAM GPC4 GPD2 GPHN GPR160 GPRC5C GPRIN3 GPT GPX2 GRAMD1B GRAMD4 GRB7 GREB1L GRK5 GSDMB GSTA1 GSTA2 H2BC11 HAAO HABP2 HAS3 HBEGF HEATR5A HEPH HES6 HGD HHLA2 HIPK2 HLA-DRA HLA-DRB5 HMGCR HMGCS1 HMGCS2 HNF4A HNF4G HOMEZ HOXB2 HOXB3 HOXB4 HOXB7 HOXC10 HOXC8 HOXC9 HPGD HPS1 HR HRCT1 HSD11B2 HSD17B2 HSPG2 HTR3A HYAL1 IDH1 IGF2BP3 IGFBP2 IGFBP3 IGFBP4 IGSF9 IHH IKZF4 IL17RE IL1B IL1R2 IL22RA1 IL2RG IL6R IL7 INO80C INPP1 INPP5A INSIG1 INSR INTS9 IPCEF1 IQGAP2 IRAG2 IRF8 ISG20 ITPK1 IYD JAK2 KALRN KAT2B KBTBD11 KBTBD12 KCNE3 KCNK5 KCTD1 KDM6A KHK KIAA0513 KIAA1671 KIAA1958 KIF26B KLC4 KLF2 KLF4 KLF5 KLHL23 KLK11 KLK7 KRT20 KSR1 LAMA4 LAMB2 LARGE1 LCOR LCORL LEAP2 LFNG LGALS2 LGALS4 LGALS9 LGR4 LHFPL2 LHPP LIMA1 LIMK2 LIN9 LMBRD2 LMNB1 LMO2 LMO4 LMO7 LMTK1 LONRF3 LPAR5 LPCAT3 LPIN1 LPIN3 LRAT LRATD1 LRCH1 LRIG1 LRRC28 LRRC66 LRRC8B LRRC8E LSM11 LY75 LYN LYPD2 LYPD6 LYZ MACIR MAF MAN1A1 MAP2K6 MAP3K5 MAP3K7 MAP7 MAPRE2 MARCKSL1 MAST3 MASTL MATN2 MBNL3 MCF2L ME1 MECOM MED14 MED24 MEF2C MEIS2 MFSD6 MGAT3 MGAT4A MGAT5 MGLL MIB2 MICAL1 MID1 MIER3 MIGA2 MINDY4 MITF MLXIPL MMEL1 MMP1 MMP3 MON1A MPST MRAP2 MSMB MT1H MTMR10 MTMR11 MTUS1 MUC13 MUC17 MUCL3 MVD MXD1 MYEF2 MYH14 MYO1A MYO1D MYO7B MYOM1 MYORG NADK NADSYN1 NAPEPLD NBEAL2 NCOA2 NDRG1 NDST1 NEB NEK3 NFATC2 NFATC4 NFIB NGEF NHERF1 NHERF4 NHS NHSL1 NHSL2 NINJ2 NMU NOSTRIN NPC1L1 NPNT NPSR1 NR0B2 NR1H4 NR1I2 NR2F1 NR2F2 NR3C2 NR4A1 NRP2 NUDT12 NYNRIN OAF OLFM4 ONECUT2 ONECUT3 OPLAH OSBPL2 OSBPL5 OVOL1 OVOL2 PABPC3 PAFAH2 PAG1 PAK1 PAPSS2 PAQR8 PARD3B PBLD PCK1 PCK2 PCLO PCSK5 PCSK6 PCYOX1L PDE11A PDE4C PDE8A PDGFRA PDK1 PDK4 PDSS1 PDZK1 PELI2 PEX11B PFKFB3 PGAP3 PGC PGCKA1 PGD PHACTR2 PHETA1 PHGR1 PHKA2 PHLPP2 PI4KA PICK1 PIGR PIGZ PIK3C2B PIK3C2G PIM1 PIM2 PIP5K1B PIR PIWIL2 PIWIL4 PKDCC PKIB PLA2G6 PLCB3 PLCE1 PLD1 PLEKHA6 PLEKHG1 PLEKHG6 PLEKHH1 PLEKHH2 PLLP PLS1 PLXNA2 POF1B POU2AF2 POU5F1 POU5F1B PPARA PPFIBP2 PPIP5K1 PPP1R12B PPP1R14D PRDM1 PRDM10 PRDM16 PRELID2 PREP PRKAA1 PRKACB PRKG1 PROC PROS1 PRR15L PRR5 PRRT2 PRSS12 PRSS3 PRTFDC1 PSAPL1 PTGER2 PTGER4 PTGFRN PTK2B PTPRN2 PTPRR PTPRS PUS10 RAB12 RAB15 RAB26 RAB27B RAB30 RAB3B RAB40B RALGPS1 RALYL RAP1GAP RAP2A RAPGEF5 RAPGEFL1 RARB RASA4 RASGRP3 RASSF3 RASSF6 RAVER1 RAVER2 RBM47 RCAN2 RCBTB2 RCC1 RDH5 REEP6 REG3A REG4 REP15 RETREG1 RFFL RFLNA RGS16 RGS5 RHOBTB1 RHOU RIN1 RIN2 RIPK3 RNASE1 RNASE4 RNF103 RNF125 RNF128 RNF152 RNF183 RNF186 RP2 RPIA RPS6KA1 RTL6 RTN4R SACK1B SACK1G SAMD13 SAMD5 SASH1 SCAMP5 SCD SCGB2A1 SCGB3A1 SCIN SCN9A SCYL3 SDC3 SDCBP2 SEC16B SECTM1 SELENBP1 SELENOP SELPLG SEMA3E SEMA3F SEMA4G SEMA6D SERP2 SERPINB7 SERPINB8 SFTA2 SGK2 SGK3 SGPP2 SGSM3 SH3BGRL2 SH3D19 SH3RF2 SHH SHROOM3 SIM2 SIPA1L2 SIPA1L3 SIRPA SKAP1 SKP2 SLAIN1 SLC12A6 SLC16A2 SLC16A9 SLC17A9 SLC19A3 SLC1A1 SLC22A23 SLC22A3 SLC22A5 SLC23A3 SLC25A20 SLC25A25 SLC25A45 SLC26A6 SLC26A9 SLC27A4 SLC2A13 SLC35A3 SLC35B4 SLC35C1 SLC35D1 SLC36A1 SLC39A14 SLC39A5 SLC40A1 SLC43A1 SLC44A1 SLC44A4 SLC45A3 SLC46A1 SLC46A3 SLC5A1 SLC67A1 SLC6A20 SLC7A7 SLC7A8 SLC9A1 SLC9A2 SLCO2A1 SMAP2 SMIM24 SMPD3 SMPDL3A SMPDL3B SNTB1 SNX16 SOCS3 SORBS1 SORBS3 SORL1 SORT1 SP140L SP4 SPAG17 SPATA13 SPATA18 SPDEF SPINK1 SPINK4 SPINK5 SPIRE2 SPRED2 SPTLC3 SQLE SRC SREBF1 SREBF2 SSBP3 SSH2 SSTR1 SSX2IP ST14 ST3GAL5 ST6GALNAC1 ST8SIA3 STAMBPL1 STARD10 STARD4 STEAP2 STK17B STK26 STK39 STON2 STS STX6 STXBP5 STXBP6 SULT1A1 SULT1B1 SULT1C2 SUSD6 SYK SYNJ2 SYT13 SYTL2 SYTL5 TAC1 TACC1 TACC2 TBC1D30 TBC1D8B TBK1 TBP TBXAS1 TC2N TCF7L2 TDRD7 TECPR1 TEP1 TET2 TET3 TFF1 TFF3 THRA TIAM2 TIRAP TJP3 TKFC TM4SF20 TM4SF4 TM4SF5 TMCO4 TMEM102 TMEM117 TMEM171 TMEM220 TMEM229B TMEM37 TMEM45B TMOD2 TMPRSS2 TMTC2 TMTC4 TNC TNFRSF11A TNFSF13B TNFSF15 TNIK TNNI3 TOP3B TOX3 TP53I11 TP53INP1 TP53INP2 TPCN2 TPD52 TPMT TPRG1 TRAK1 TRANK1 TRIM15 TRIM2 TRIM3 TRIM31 TRNP1 TSKU TSPAN12 TSPAN13 TSPAN3 TSPAN8 TST TTC22 TTC38 TTC39A TTC39B TTYH3 UBA7 UCP2 UGT2B7 UGT8 UNC13B UNC5CL UPK1B USH1C USP45 UST VAV2 VDR VIL1 VILL VIPR1 VNN2 VPS13A VRK1 VSIG1 VSIG2 WDR72 WIPF2 XKR6 XYLT1 YJU2 ZBED3 ZBTB2 ZBTB34 ZBTB7B ZC4H2 ZCCHC2 ZDHHC14 ZFPM1 ZFYVE28 ZG16B ZHX2 ZMYND15 ZNF134 ZNF182 ZNF346 ZNF438 ZNF507 ZNF516 ZNF592 ZZEF1

Column: mmc6.xlsx-Downstream_of_Basal-like_TF-Downstream_genes
Caption: 2017 showed that the subtype-specific transcriptional activities (Figures 4J and 4K, S10A, S10B and **Table S5**)  Table S5. Regulatory network analysis of tumor subtypes, related to Figure 4
Genes (1141): A2ML1 ABCA2 ABCB9 ABL2 ABLIM2 ABLIM3 ABTB2 ACOT11 ACOT7 ACOT9 ACTA2 ACTN1 ACVR1 ADAM17 ADAM19 ADAMTS6 ADAMTSL4 ADAMTSL5 ADCY3 ADCY7 ADGRF1 ADGRL2 ADISSP ADORA2B AEBP1 AEN AFAP1L2 AGK AGPAT4 AGTRAP AHDC1 AHNAK2 AIF1 AIM2 AKIRIN2 AKT3 ALDH1A3 ALDH3B2 ALDH5A1 ALKBH8 ALOX5 ALPK3 AMIGO2 AMOT AMPD3 ANGEL1 ANGPTL4 ANKH ANKRD27 ANO1 ANTXR1 ANTXR2 ANXA6 AP1S2 AP4E1 APBB2 APH1A APOLD1 AQP3 AQP5 ARAP3 ARG2 ARHGAP23 ARHGAP27 ARHGAP30 ARHGDIB ARHGEF19 ARHGEF2 ARHGEF4 ARHGEF5 ARID3A ARID3B ARID5B ARL14 ARL4C ARL6IP6 ARMC5 ASAP1 ASB1 ASPH ASS1 ATAD2 ATF3 ATF5 ATP2B4 ATP6V0C ATP8A1 AVEN AXL B3GALNT1 B3GAT2 B3GLCT B3GNT5 B3GNT7 B3GNT8 B4GALT1 B4GALT3 BAG2 BAG3 BAIAP3 BASP1 BAZ1A BAZ2A BCAM BCAR3 BCAT1 BCKDHA BCL2A1 BCL2L1 BCL3 BCL9L BEAN1 BGN BHLHE40 BHLHE41 BICDL2 BICRA BIK BLZF1 BMAL2 BMP1 BTBD16 C11orf86 C12orf56 C16orf54 C1QA C1QB C1QC C1QTNF1 C1orf54 C6orf141 CACHD1 CACNB3 CALB2 CALD1 CALHM2 CAPN2 CARD19 CARM1 CAV1 CAVIN1 CAVIN3 CBX8 CCDC102A CCDC144A CCDC146 CCDC149 CCDC152 CCDC69 CCDC80 CCDC86 CCDC88A CCDC9B CCL3 CCL4 CCM2 CCN2 CCNYL1 CD109 CD14 CD276 CD44 CDA CDC25B CDC42BPG CDC42EP3 CDC42SE1 CDCP1 CDH11 CDH2 CDH3 CDK17 CDK18 CDK8 CDKN1A CDKN2A CDR2 CDYL2 CELSR2 CEMIP CEP135 CEP350 CEP83 CERCAM CHAF1A CHD4 CHKA CHMP6 CHN2 CHST11 CHST15 CHST3 CIBAR1 CKAP4 CLASP1 CLCF1 CLCN4 CLDN9 CLIC4 CLIC5 CLIP1 CLMB CLOCK CLPB CLSTN3 CMTM3 CNFN CNIH3 CNTN3 COL12A1 COL17A1 COL1A1 COL22A1 COL6A1 COL6A3 COL7A1 COL9A3 COPS7B CORO1A CORO1C COTL1 COX6B2 COXFA4L2 CPLX1 CPNE2 CPVL CRABP2 CRAMP1 CRCT1 CREG2 CRIP2 CRISPLD2 CRTC1 CRYBG2 CSF2 CSGALNACT2 CSRNP1 CST1 CST4 CTHRC1 CTNNAL1 CTSK CUEDC1 CUZD1 CXCL14 CXCL6 CXCL8 CYB561D1 CYLD CYP4B1 DAAM1 DAB2 DACT2 DAGLA DCAF4 DCAKD DCUN1D5 DEF6 DENR DEPDC5 DGKA DHRS9 DKK1 DNAJA4 DNAJC14 DNASE1 DNMT3A DOCK9 DOK5 DOK7 DPP4 DPY19L1 DPYSL3 DRC12 DSE DSG3 DTX3 DTX4 DUSP14 DUSP18 DUSP2 DUSP5 DUSP6 DUSP7 DVL1 E2F3 E2F7 ECE1 EDIL3 EEF1A2 EFNA3 EFNB1 EGR2 EHBP1 EHD4 EIF4EBP1 ELF4 ELK3 ELL2 EMP1 EMP3 EMSY ENG ENO2 ENTPD2 EPB41L2 EPHA2 EPHA4 EPHB2 EPHB3 EPHB4 EPHX1 EPN3 EPOR EPPK1 EPS8L2 EREG ERN1 ERO1B ERRFI1 ESPN ESRP2 ETS1 ETV4 EXOC5 F11R F2R F3 FABP3 FADS2 FAM110A FAM117A FAM20C FAM3B FAM43A FAR1 FBLN1 FBN1 FBXO28 FBXO44 FCER1G FCHO1 FCHSD2 FERMT1 FERMT3 FGF19 FGFBP1 FGFR1 FHL3 FIBCD1 FKBP5 FLCN FLNA FLNB FMNL1 FN1 FN3KRP FNBP1 FOSL1 FOXC1 FOXJ1 FOXL1 FRMD5 FRMD6 FSTL1 FXYD5 FZD2 G0S2 GABBR1 GABRP GADD45A GALNT10 GALNT14 GARIN2 GAS2L1 GATA3 GBE1 GCKR GDPD5 GEM GIMAP2 GIPR GIT1 GJB2 GJB3 GJB5 GLIPR1 GLIS2 GLS GNA15 GNB1L GOLT1B GPC6 GPR153 GPR87 GPSM1 GPSM2 GPSM3 GPT GPT2 GPX3 GRAMD2B GREB1L GSTCD GTF2H2 GTPBP1 H2BC5 HAS2 HBEGF HCLS1 HDAC7 HDAC9 HERC3 HES2 HIF3A HIVEP2 HIVEP3 HLA-DQA1 HLA-DRB5 HMGA1 HMGA2 HMGCS1 HMGN4 HMGXB4 HMOX1 HOMER1 HOMER3 HOPX HOXA3 HPN HR HRH1 HS3ST1 HSD11B2 HSPA6 HSPBAP1 HTRA1 HYAL1 HYCC1 IBTK ICAM2 ICMT IDUA IGF2 IGFBP2 IGFBP4 IGFBP5 IGFBP6 IGSF22 IGSF9B IKBIP IKBKE IL1B IL1R2 IL1RAP IL1RN IL20RB IL22RA1 IL23A IL6R IMPDH1 INHBA INPP5B INPP5D INSIG1 INTS15 INTS7 IQSEC1 IRAG2 IRAK2 IRF5 IRS2 ISL1 ISY1 ITGA3 ITGA5 ITGA6 ITGB1 ITGB2 ITGB5 ITGB6 ITGBL1 ITPKA ITPKC ITPR3 ITPRIP JUP KANK2 KATNAL1 KBTBD11 KBTBD2 KCNAB2 KCNH2 KCNMA1 KCNQ1 KCTD10 KCTD11 KCTD15 KCTD5 KDM6B KIAA0040 KIAA0753 KIAA1549 KIF26B KIFC3 KIRREL1 KITLG KLC1 KLF12 KLHDC7B KLHL15 KLHL17 KLHL21 KLHL25 KLHL3 KLK10 KLK7 KPNA3 KRT13 KRT14 KRT16 KRT17 KRT5 KRT6A KRT80 L3MBTL3 LAMA3 LAMB1 LAMB3 LAMC2 LAPTM5 LAT LATS2 LCLAT1 LCN12 LCP1 LDLRAD3 LEMD1 LETM2 LGALS1 LHFPL2 LIF LIMS1 LIPG LIX1L LLGL2 LMNTD2 LONRF3 LOX LOXL1 LOXL2 LOXL4 LPAR5 LPXN LRMDA LRP1 LRRC8A LRRK1 LSM14B LSP1 LST1 LTB4R LTBP2 LTBP4 LY6D LY96 LYNX1 LYPD2 LYPD6B MAB21L4 MACF1 MAF MAFF MAFK MALL MALT1 MAML2 MAP1B MAP1LC3B2 MAP2K1 MAP2K3 MAP7D1 MAPK13 MAPK1IP1L MAPK8IP3 MAPKAPK2 MAPKBP1 MB MBD5 MCC MCF2L MCTP1 MCTP2 MDFI MEF2A MEF2C MEF2D MESP1 METTL2A MEX3C MFAP2 MFGE8 MFSD2A MFSD2B MGAT3 MGMT MICAL2 MICALL1 MLKL MLXIP MMP11 MMP2 MMP28 MMP9 MMRN2 MNT MRTFA MSN MSX2 MT2A MXRA8 MYADM MYC MYEOV MYL11 MYLK MYO18A MYO1E NAB2 NACC2 NAV1 NAV2 NCF2 NCKAP5L NDST1 NEBL NECTIN1 NECTIN4 NEK6 NEK7 NETO2 NFATC1 NGEF NHERF2 NIBAN2 NIN NINJ2 NKG7 NMNAT2 NOX5 NOXO1 NPHP4 NPSR1 NPTXR NPW NR4A1 NR4A2 NRP2 NT5DC3 NUP210 OAF OBI1 OBSL1 ODAM ONECUT3 OSBPL10 OSBPL3 OSGIN1 OSMR OVOL1 P2RY2 P3H1 PADI1 PAM PANX1 PAPPA PAQR7 PAX8 PBXIP1 PC PCDH7 PCGF2 PDE4A PDE4D PDGFB PDGFC PDGFRA PDIK1L PDK1 PDK2 PDLIM2 PDLIM4 PDLIM7 PDXK PEA15 PEAR1 PEPD PGF PGGHG PHACTR3 PHF19 PHF23 PHKA1 PHLDA2 PHLDB1 PHTF2 PHYHD1 PIAS3 PIGM PIK3R1 PIK3R3 PIK3R4 PIM1 PIP4K2B PIP4P2 PITPNC1 PITPNM2 PKIB PKN3 PLA2R1 PLAG1 PLAGL1 PLAT PLAU PLAUR PLCB1 PLCD1 PLCD3 PLCH2 PLD2 PLEC PLEK2 PLEKHF1 PLEKHG1 PLEKHG5 PLEKHH3 PLEKHM1 PLEKHN1 PLEKHO2 PLK3 PLOD2 PLS3 PLTP PLXNA1 PLXND1 PMP22 PODXL POLA1 POP5 PORCN POU2F2 POU2F3 POU5F2 PPARD PPFIBP1 PPL PPM1F PPM1H PPM1L PPP1R1C PPP1R3C PPP1R9B PPP2R2B PPP6R1 PRDM1 PRDM8 PRICKLE1 PRICKLE2 PRKCD PRKCH PRMT2IP PRNP PROM2 PRPF40B PRRX2 PRSS23 PRSS3 PSCA PSD3 PSORS1C1 PTGES PTGS2 PTHLH PTK2B PTK7 PTN PTPDC1 PTPN3 PTPN9 PTPRB PTPRM PTPRU PTTG1 PXN PYGL QPCT QSOX1 QTMAN RAB11FIP3 RAB26 RAB31 RAB3D RAB40C RAB6B RAC2 RAI14 RALB RALGDS RAPGEF1 RAPGEF3 RARG RASA1 RASAL1 RASAL2 RASGRP3 RASSF8 RBM38 RBMS1 RCOR1 RELT RFLNA RGS12 RGS17 RGS5 RHBDF2 RHOD RHOF RHOQ RIC1 RILPL1 RIMKLB RIN1 RIN2 RIN3 RIPOR1 RND1 RNF24 RNF39 ROBO1 RORA RPS6KA4 RPS6KL1 RRAD RTKN2 RUNX1 RUNX2 S100A16 S100A2 S100A4 S100A8 S100A9 SACK1A SACK1G SACS SAMSN1 SBNO2 SCARB1 SCEL SDC3 SDCCAG8 SDSL SEC14L2 SELPLG SEMA3C SEMA4B SEMA4C SEMA7A SENP7 SERINC5 SERPINB2 SERPINB5 SERPINB6 SERPINB7 SERPINB8 SERPINB9 SERPINE1 SERPINE2 SERPINF1 SERPINH1 SERPINI1 SERTAD1 SERTAD4 SESN2 SESN3 SFN SGK1 SGMS2 SGTB SH2B3 SH2D2A SH3BP1 SH3BP2 SH3KBP1 SH3PXD2A SHC1 SHC2 SIK1 SIRAL2 SIX4 SKIL SKP2 SLAMF7 SLC13A5 SLC14A1 SLC16A3 SLC16A4 SLC16A5 SLC20A1 SLC22A15 SLC22A3 SLC25A19 SLC29A3 SLC2A1 SLC38A1 SLC38A5 SLC39A13 SLC39A3 SLC39A8 SLC39A9 SLC43A3 SLC44A2 SLC4A11 SLC4A7 SLC60A1 SLC6A9 SLC7A1 SLC7A11 SLC7A6 SLCO3A1 SLCO4A1 SLITRK6 SMAD1 SMAD7 SMG7 SMOX SMTN SNAPC1 SNCG SNX21 SNX8 SOCS3 SOS2 SOSTDC1 SOX12 SOX13 SOX7 SPART SPATS2 SPDEF SPEG SPHK1 SPIN4 SPNS2 SPOCK1 SPRR1B SPRR3 SPRY2 SPRY4 SPTBN2 SRGAP3 SRRM2 SSBP2 ST3GAL2 ST3GAL4 ST3GAL5 ST6GALNAC6 STARD3 STAT5A STEAP3 STK10 STK32A STMN1 STMN3 STN1 STRA6 STX1A STXBP5 SULF2 SULT1E1 SULT2B1 SUPT3H SVIL SYBU SYNGAP1 SYNJ2 SYNPO SYT1 SYT12 SYT17 SYT8 TANC2 TAOK1 TBC1D2B TBX6 TCEA3 TCF3 TENT4A TENT5C TES TFAP4 TFE3 TGFA TGFB1 TGFBI TGFBRAP1 TGM2 THBD THRB THSD7A THY1 TIAM1 TIMP2 TIPARP TLE3 TLNRD1 TMC6 TMC7 TMC8 TMCO4 TMEM120B TMEM143 TMEM185A TMEM263 TMEM45A TMEM47 TMEM52 TMEM79 TMEM8B TMEM92 TMPRSS13 TMPRSS4 TNC TNFAIP2 TNFAIP3 TNFRSF12A TNFSF11 TNNI2 TNNI3 TNS2 TNS4 TOMM34 TPBG TPK1 TPST2 TRERF1 TRIB1 TRIB3 TRIM29 TRIM59 TRIM7 TRIO TRPS1 TRPV4 TSC22D2 TSC22D3 TSHZ1 TSPAN14 TSPAN2 TSPAN4 TSPAN5 TSPAN9 TTLL1 TTPAL TUBB2A TUBGCP5 TXNRD1 TYRO3 UACA UBASH3B UBXN10 UGDH UNC5B UNKL UPK3B UPP1 UQCC6 USP20 VAMP5 VANGL2 VASN VAV2 VCAN VDR VEGFA VEGFC VEZF1 VGLL1 VIM VPS37B VRK2 VSTM2L VTA1 WARS1 WASHC3 WDR31 WDR81 WEE1 WFS1 WIPF1 WNT10A WNT11 WNT2B WNT7B WWC3 XYLT2 YIF1B YOD1 ZBTB26 ZBTB38 ZBTB43 ZBTB47 ZCCHC24 ZEB2 ZFAND2A ZFAT ZFHX3 ZFP91 ZG16B ZMYND8 ZNF165 ZNF185 ZNF213 ZNF267 ZNF319 ZNF335 ZNF365 ZNF408 ZNF438 ZNF449 ZNF467 ZNF496 ZNF532 ZNF562 ZNF608 ZNF646 ZNF652 ZNF703 ZNF710 ZNF714 ZNF75D ZW10
